Paper: PMC6710177
Gene lists read by software from the paper's tables and supplementary files (Rummagene). Names were converted to human gene symbols, whatever the organism studied; row order is not kept.

Column: WJG-25-4383.nxml--Inflammatory_mediator
Caption: CAFs also produce several factors contributing to tumor inflammatory reactions (Table **4**)  Examples of inflammatory mediators reported to be expressed by colorectal cancer associated fibroblastsIL6IL8IL11TGFBCXCL5CXCL8CCL5MMP1MMP2MMP3MMP9TIMP1TIMP2VEGFA
Genes (13): CCL5, CXCL5, CXCL8, IL11, IL6, MMP1, MMP2, MMP3, MMP9, TGFB1, TIMP1, TIMP2, VEGFA
